Paper: PMC7781429
Source: Rummagene, which extracts columns of genes from supplementary tables. Genes are given as human symbols even where the study used another organism, and not in the table's order.

Column: 11356_2020_Article_11759.nxml--Variables
Caption: Results in Table **1**  Pesaran CD testCO2GDPECTRFDTOUR
Genes (5): QPCT AQP1 TDO2 UCN2 ELP1
